Gene lists read by software from the paper's tables and supplementary files (Rummagene). Names were converted to human gene symbols, whatever the organism studied; row order is not kept.

Genes (8): CCR7, CD209, CD274, CD40, CD80, CD83, CD86, ICAM1
Column: 41467_2021_25066_MOESM13_ESM.xlsx-Week_0-antigen; 41467_2021_25066_MOESM13_ESM.xlsx-Week_1-antigen; 41467_2021_25066_MOESM13_ESM.xlsx-Week_12-antigen; 41467_2021_25066_MOESM14_ESM.xlsx-Sheet_1-antigen; 41467_2021_25066_MOESM12_ESM.xlsx-Sheet_1-antigen; and 1 more
Caption: or correlate, at any time point, with clinical response at week 12 (Supplementary Data **10**)  Supplementary Data 10

Genes (6): CD14, CD40, CD80, CD83, CD86, ICAM1
Column: 41467_2021_25066_MOESM17_ESM.xlsx-Fig_3_and_Supp_Fig_7-antigen

Paper: PMC8346545
